Paper: PMC7397672
Gene lists read by software from the paper's tables and supplementary files (Rummagene). Names were converted to human gene symbols, whatever the organism studied; row order is not kept.

Column: 13059_2020_2100_MOESM9_ESM.xlsx-Table_S7-Node
Caption: KPNN models recapitulated characteristic molecular differences between glioblastoma cell states (Fig. 5d, Additional file **9**)  Additional file 9: Table S7. Differential node weights comparing GEN KPNNs trained to distinguish different molecular subtypes of glioblastoma
Genes (479): ABL1, ADAM17, AGTR1, AHR, AKT1, AKT2, AKT3, APEX1, APP, AR, ARNT, ASH2L, ATF1, ATF2, ATF4, ATM, ATR, AURKA, AURKB, AXIN1, BAD, BCAR1, BCL3, BMI1, BMPR1A, BORA, BRCA1, BTK, BTRC, CALM1, CAMK1, CAMKK1, CAMKK2, CASP3, CASP8, CASP8AP2, CBX3, CCND1, CDC25A, CDK1, CDK2, CDK3, CDK4, CDK5, CDK6, CDK7, CDKN1A, CDKN2A, CDON, CDX2, CEBPA, CEBPB, CEBPD, CHD7, CHEK1, CHEK2, CHUK, CIITA, CLOCK, CREB1, CREBBP, CRTC3, CRX, CSNK1A1, CSNK1D, CSNK1E, CSNK2A1, CSNK2B, CTNNB1, CUL1, CUL3, CUL4A, CUX1, CXCL1, CYLD, DAB1, DDB1, DDB2, DDX5, DLK1, DLL3, DLL4, DLX5, DNMT1, DUSP6, DVL2, DVL3, DYRK1B, E2F1, E2F3, E4F1, EED, EGFR, EGR1, ELF1, ELF3, ELK1, EP300, ERBB2, ERBB4, ERCC6, ESR1, ESR2, ETS1, EWSR1, EZH2, FADD, FAS, FBXW7, FGFR1, FGFR4, FHL2, FLI1, FLT3, FOS, FOSL1, FOXA2, FOXM1, FOXO1, FOXO3, FOXO4, FOXP3, FRS2, FYN, GABARAP, GATA1, GATA2, GATA3, GATA6, GLI1, GLI2, GLI3, GNA13, GNAQ, GNG12, GSK3A, GSK3B, GTF2A2, GTF2I, HAND1, HDAC1, HDAC2, HDAC5, HDAC6, HES1, HIF1A, HMGA1, HMGA2, HNF1A, HNF4A, HNMT, HOXA9, HRAS, HSF1, HSF2, HSP90AA1, HSP90AB1, HTT, ID2, ID3, IGF1R, IKBKB, IKBKE, IKBKG, IKZF1, IL10RA, IL1R1, IL4R, IL6ST, ILF3, INCENP, INSR, IRAK1, IRF3, IRF7, ITCH, JAG1, JAG2, JAK1, JAK2, JAK3, JDP2, JUN, JUND, KAT2B, KAT5, KDM1A, KHSRP, KIF7, KIT, KLF1, KLF4, KLF5, KMT2A, KMT2D, KRAS, LAT, LATS1, LATS2, LCK, LEF1, LRP5, LRP6, LTBR, LYN, MAF, MAFA, MAFF, MAFG, MAFK, MAP2K1, MAP2K2, MAP2K3, MAP2K4, MAP2K6, MAP3K1, MAP3K10, MAP3K11, MAP3K14, MAP3K5, MAP3K7, MAPK1, MAPK10, MAPK11, MAPK12, MAPK13, MAPK14, MAPK15, MAPK3, MAPK7, MAPK8, MAPK8IP1, MAPK9, MAPKAPK2, MAX, MAZ, MDM2, MEF2A, MEF2C, MEF2D, MEIS1, MET, MITF, MRTFA, MSX1, MTOR, MXI1, MYB, MYBL1, MYBL2, MYC, MYCN, MYD88, MYOCD, MYOD1, MYOG, NAE1, NCK1, NCOA1, NCOA3, NCOR1, NCOR2, NEDD4L, NFATC1, NFATC2, NFE2L2, NFKB1, NFKBIA, NFYA, NFYB, NKX3-1, NLK, NOS1, NOTCH1, NOTCH2, NOTCH3, NPM1, NR1H3, NR1H4, NR2C2, NR2F1, NR2F2, NR3C1, NR4A1, NR4A2, NR5A1, NUAK1, NUMB, PAK1, PAK2, PARD6A, PAX3, PAX6, PAX7, PBX1, PDGFRA, PDPK1, PDX1, PGR, PHB2, PIAS1, PIK3CA, PIN1, PKN1, PLCG1, PLK1, PML, POLR2A, POU2F1, POU3F1, POU5F1, PPARA, PPARD, PPARG, PPARGC1A, PPM1A, PPP1CA, PPP1CC, PPP1R15A, PPP2CA, PPP2CB, PPP2R5C, PPP3CA, PPP3CB, PPP3CC, PRDM1, PRKAA1, PRKAA2, PRKACA, PRKCA, PRKCB, PRKCD, PRKCE, PRKCI, PRKCQ, PRKCZ, PRKD1, PRKDC, PRKG1, PRMT5, PRRX1, PSEN1, PSENEN, PTCRA, PTEN, PTK2, PTPN1, PTPN11, PTPN2, PTPN6, PTPRC, PTPRR, RANBP3, RANBP9, RARB, RARG, RASA1, RBBP5, RBPJ, RCOR1, REL, RELA, REST, RET, RFX5, RFXANK, RFXAP, RHOA, RIPK1, RNF111, ROBO1, ROCK1, RORA, RPL10, RPS6KA2, RPS6KA3, RPS6KA4, RPS6KA5, RPS6KB1, RUNX1, RUNX2, RUNX3, RXRA, RXRB, RYK, SDC4, SET, SETDB1, SF1, SFN, SGK1, SGK2, SGK3, SH3RF1, SIK1, SIRT1, SIRT2, SKI, SKIL, SKP2, SMAD1, SMAD2, SMAD3, SMAD4, SMAD5, SMARCA4, SMARCD3, SMC3, SMO, SNAI1, SOX2, SOX9, SP1, SPAG9, SPEN, SRC, SREBF1, SREBF2, SRF, SRY, STAT1, STAT2, STAT3, STAT4, STAT5A, STAT5B, STAT6, STK11, STK3, STK4, SUFU, SUZ12, SYK, TAL1, TBK1, TBP, TBX3, TCF12, TCF3, TCF4, TCF7, TCF7L2, TEAD1, TEAD4, TFAP2A, TFDP1, TFEB, TGFBR1, TGFBR2, THRB, TICAM1, TJP2, TLR4, TNFRSF13C, TNFRSF1B, TP53, TP53RK, TP63, TRAF1, TRAF2, TRAF3, TRAF6, TRIM28, TYK2, UBTF, ULK1, USF1, VAV1, VDR, WT1, WWTR1, YAP1, YWHAB, YWHAZ, YY1, ZBTB16, ZEB1, ZFYVE9, ZNF217

Column: 13059_2020_2100_MOESM3_ESM.xlsx-Table_S1-Node
Caption: node weights against the TCR KPNN trained on control inputs (Fig. 4b, Additional file **3**)  Additional file 3: Table S1. Differential node weights for the TCR KPNN trained on actual data vs control inputs
Genes (287): ABL1, ADAM17, AHR, AKT1, APP, AR, ARNT, ASH2L, ATF1, ATF2, ATF4, ATR, AXIN1, BCL3, BMI1, BRCA1, CAMKK2, CAPN2, CASP3, CASP8, CBX3, CCND1, CDC25C, CDK1, CDK2, CDK4, CDKN1A, CDX2, CEBPA, CEBPB, CEBPD, CHD7, CHUK, CIITA, CREB1, CREBBP, CRTC1, CRX, CSNK1D, CSNK1E, CSNK2A1, CTNNB1, CUL3, CUX1, CXCL1, CYLD, DLX5, DUSP1, DUSP3, DVL3, DYRK1B, E2F1, E2F2, E4F1, EED, EGFR, EGR1, ELF1, ELK1, EP300, ERBB2, ESR1, ETS1, EWSR1, EZH2, FLI1, FOS, FOSL1, FOXA2, FOXM1, FOXO3, FOXO4, FOXP3, GATA1, GATA2, GATA3, GATA6, GLI1, GLI3, GNG12, GRB2, GRK2, GSK3A, GSK3B, GTF2I, HAND1, HDAC1, HDAC2, HDAC6, HIF1A, HMGA1, HMGA2, HNF1A, HNF4A, HNMT, HOXA9, HOXB7, HSF1, HSF2, HTT, ID2, ID3, IKBKB, IKZF1, ILF3, IRF3, JAK2, JDP2, JUN, JUND, KAT2B, KDM1A, KHSRP, KLF1, KLF4, KLF5, KMT2A, KMT2D, LAT, LATS1, LATS2, LCK, LEF1, MAF, MAFA, MAFF, MAFK, MAML1, MAP2K3, MAP3K1, MAP3K11, MAP3K7, MAP4K1, MAPK1, MAPK14, MAPK3, MAPK8, MAPKAPK2, MAX, MAZ, MEF2A, MEF2C, MEF2D, MEIS1, MITF, MSX1, MXI1, MYB, MYBL2, MYC, MYCN, MYOD1, MYOG, NAE1, NCOA3, NCOR1, NFATC1, NFE2L2, NFKB1, NFYA, NFYB, NLK, NOTCH1, NR1H3, NR1H4, NR2F1, NR2F2, NR2F6, NR3C1, NR4A1, NR4A2, PAK1, PAX3, PAX6, PAX7, PBX1, PDX1, PGR, PIAS1, PIN1, PLCG1, PLK1, PML, POLR2A, POU2F1, POU3F1, POU5F1, PPARD, PPARG, PPP2CA, PPP2CB, PRDM1, PRKAA1, PRKACA, PRKCA, PRKCD, PRKDC, PRKG1, PRMT5, PRRX1, PTCH1, PTPN1, RARB, RARG, RB1, RBBP5, RBPJ, RCOR1, REL, RELA, REST, RFX5, RFXANK, RFXAP, RIPK1, ROCK1, RORA, RPS6KA3, RPS6KA4, RPS6KA5, RPS6KB1, RUNX1, RUNX2, RUNX3, RXRA, RXRB, SET, SETDB1, SF1, SHC1, SIK1, SIRT1, SIRT2, SMAD1, SMAD2, SMAD3, SMAD4, SMARCA4, SMARCD3, SMC3, SMO, SOX2, SOX9, SP1, SRC, SREBF1, SREBF2, SRF, SRY, STAT1, STAT2, STAT3, STAT4, STAT5A, STAT5B, STAT6, STK11, STK4, SUZ12, SYK, TAB1, TAL1, TBP, TBX3, TCF12, TCF3, TCF4, TCF7L2, TEAD1, TEAD4, TFAP2A, TFDP1, TFEB, TP53, TP63, TRIM28, UBTF, USF1, VAV1, VDR, WT1, WWTR1, YAP1, YWHAZ, YY1, ZEB1, ZNF217

Column: 13059_2020_2100_MOESM7_ESM.xlsx-Table_S5-Node
Caption: developmental disorder that combines relevant aspects of a cancer and of an autoinflammatory disease [**7**]  Additional file 7: Table S5. Differential node weights comparing GEN KPNNs trained to distinguish progenitor-like and mature cells obtained from bone and skin for Langerhans cell histiocytosis (LCH)
Genes (452): ABL1, ADAM17, AGTR1, AHR, AKT1, AKT2, AKT3, APP, AR, ARNT, ASH2L, ATF1, ATF2, ATM, ATR, AURKA, AURKB, AXIN1, BAD, BCAR1, BCL3, BMPR1A, BORA, BRCA1, BTK, BTRC, CALM1, CAMK1, CAMKK1, CAMKK2, CASP3, CASP8, CASP8AP2, CBX3, CCND1, CDC25A, CDK1, CDK2, CDK3, CDK4, CDK5, CDK6, CDK7, CDKN1A, CDKN2A, CDON, CDX2, CEBPA, CEBPB, CEBPD, CHD7, CHEK1, CHEK2, CHUK, CIITA, CREB1, CREBBP, CRTC3, CRX, CSNK1A1, CSNK1D, CSNK1E, CSNK2A1, CSNK2B, CTNNB1, CUL1, CUL3, CUL4A, CUX1, CXCL1, CYLD, DAB1, DDB1, DDB2, DDX5, DLK1, DLL3, DLL4, DLX5, DNMT1, DUSP6, DVL2, DVL3, DYRK1B, E2F1, EED, EGFR, EGR1, ELF1, ELK1, EP300, ERBB2, ERBB4, ESR1, ETS1, EWSR1, EZH2, FADD, FAS, FBXW7, FGFR1, FGFR4, FHL2, FLI1, FLT3, FOS, FOSL1, FOXA2, FOXM1, FOXO1, FOXO3, FOXO4, FOXP3, FRS2, FYN, GABARAP, GATA1, GATA2, GATA3, GATA6, GLI1, GLI3, GNA13, GNAQ, GNG12, GSK3A, GSK3B, GTF2I, HAND1, HDAC1, HDAC2, HDAC5, HDAC6, HES1, HIF1A, HMGA1, HNF1A, HNF4A, HNMT, HOXA9, HRAS, HSF1, HSF2, HSP90AA1, HSP90AB1, HTT, ID2, ID3, IGF1R, IKBKB, IKBKE, IKBKG, IKZF1, IL10RA, IL1R1, IL4R, IL6ST, ILF3, INCENP, INSR, IRAK1, IRF3, ITCH, JAG1, JAG2, JAK1, JAK2, JAK3, JUN, JUND, KAT2B, KAT5, KDM1A, KHSRP, KIF7, KIT, KLF4, KLF5, KMT2A, KMT2D, KRAS, LAT, LATS1, LATS2, LCK, LEF1, LRP5, LRP6, LTBR, LYN, MAF, MAFA, MAFF, MAFK, MAP2K1, MAP2K2, MAP2K3, MAP2K4, MAP2K6, MAP3K1, MAP3K10, MAP3K11, MAP3K14, MAP3K5, MAP3K7, MAPK1, MAPK10, MAPK11, MAPK12, MAPK13, MAPK14, MAPK15, MAPK3, MAPK7, MAPK8, MAPK8IP1, MAPK9, MAPKAPK2, MAX, MAZ, MDM2, MEF2A, MEF2C, MEF2D, MEIS1, MET, MITF, MRTFA, MSX1, MTOR, MXI1, MYB, MYBL2, MYC, MYCN, MYD88, MYOCD, MYOD1, MYOG, NAE1, NCK1, NCOA1, NCOA3, NCOR1, NCOR2, NEDD4L, NFATC1, NFATC2, NFE2L2, NFKB1, NFKBIA, NFYA, NFYB, NKX3-1, NLK, NOS1, NOTCH1, NOTCH2, NOTCH3, NPM1, NR1H3, NR1H4, NR2F1, NR2F2, NR2F6, NR3C1, NR4A1, NR4A2, NUAK1, NUMB, PAK1, PAK2, PARD6A, PAX3, PAX6, PAX7, PBX1, PDGFRA, PDPK1, PDX1, PHB2, PIAS1, PIK3CA, PIN1, PKN1, PLCG1, PLK1, PML, POLR2A, POU2F1, POU3F1, POU5F1, PPARD, PPARG, PPM1A, PPP1CA, PPP1CC, PPP1R15A, PPP2CA, PPP2CB, PPP2R5C, PPP3CA, PPP3CB, PPP3CC, PRDM1, PRKAA1, PRKAA2, PRKACA, PRKCA, PRKCB, PRKCD, PRKCE, PRKCI, PRKCQ, PRKCZ, PRKD1, PRKDC, PRKG1, PRMT5, PRRX1, PSEN1, PSENEN, PTCRA, PTEN, PTK2, PTPN1, PTPN11, PTPN2, PTPN6, PTPRC, PTPRR, RANBP3, RANBP9, RARB, RARG, RASA1, RBBP5, RBPJ, RCOR1, REL, RELA, REST, RET, RFX5, RFXANK, RFXAP, RHOA, RIPK1, RNF111, ROBO1, ROCK1, RPL10, RPS6KA2, RPS6KA3, RPS6KA4, RPS6KA5, RPS6KB1, RUNX1, RUNX2, RUNX3, RXRA, RXRB, RYK, SDC4, SET, SETDB1, SF1, SFN, SGK1, SGK2, SGK3, SH3RF1, SIK1, SIRT1, SIRT2, SKI, SKIL, SKP2, SMAD1, SMAD2, SMAD3, SMAD4, SMAD5, SMARCA4, SMARCD3, SMC3, SMO, SOX2, SOX9, SP1, SPAG9, SPEN, SRC, SREBF1, SREBF2, SRF, SRY, STAT1, STAT2, STAT3, STAT4, STAT5A, STAT5B, STAT6, STK11, STK3, STK4, SUFU, SUZ12, SYK, TAL1, TBK1, TBP, TBX3, TCF12, TCF3, TCF4, TCF7, TCF7L2, TEAD1, TEAD4, TFAP2A, TGFBR1, TGFBR2, TICAM1, TJP2, TLR4, TNFRSF13C, TNFRSF1B, TP53, TP53RK, TP63, TRAF1, TRAF2, TRAF3, TRAF6, TRIM28, TYK2, UBTF, ULK1, USF1, VAV1, VDR, WT1, WWTR1, YAP1, YWHAB, YWHAZ, YY1, ZEB1, ZFYVE9, ZNF217

Column: 13059_2020_2100_MOESM8_ESM.xlsx-Table_S6-Node
Caption: regulated factors for each stage of the differentiation hierarchy (Fig. 5c and Additional file **8**)  Additional file 8: Table S6. Differential node weights comparing GEN KPNNs trained to distinguish leukemic and normal cells at different stages of hematopoietic differentiation for acute myeloid leukemia (AML)
Genes (454): ABL1, ADAM17, AGTR1, AHR, AKT1, AKT2, AKT3, APEX1, APP, AR, ARNT, ASH2L, ATF1, ATF2, ATM, ATR, AURKA, AURKB, AXIN1, BAD, BCAR1, BCL3, BMI1, BMPR1A, BORA, BRCA1, BTK, BTRC, CALM1, CAMK1, CAMKK1, CAMKK2, CASP3, CASP8, CASP8AP2, CBX3, CCND1, CDC25A, CDK1, CDK2, CDK3, CDK4, CDK5, CDK6, CDK7, CDKN1A, CDKN2A, CDON, CDX2, CEBPA, CEBPB, CEBPD, CHD7, CHEK1, CHEK2, CHUK, CIITA, CREB1, CREBBP, CRTC3, CRX, CSNK1A1, CSNK1D, CSNK1E, CSNK2A1, CSNK2B, CTNNB1, CUL1, CUL3, CUL4A, CUX1, CXCL1, CYLD, DAB1, DDB1, DDB2, DDX5, DLK1, DLL3, DLL4, DLX5, DVL2, DVL3, DYRK1B, E2F1, E2F3, EED, EGFR, EGR1, ELF1, ELF3, ELK1, EP300, ERBB2, ERBB4, ERCC6, ESR1, ETS1, EWSR1, EZH2, FADD, FAS, FBXW7, FGFR1, FGFR4, FHL2, FLI1, FLT3, FOS, FOSL1, FOXA2, FOXM1, FOXO3, FOXO4, FOXP3, FRS2, FYN, GABARAP, GATA1, GATA2, GATA3, GATA6, GLI1, GLI3, GNA13, GNAQ, GNG12, GSK3A, GSK3B, GTF2I, HDAC1, HDAC2, HDAC5, HDAC6, HES1, HIF1A, HNF1A, HNF4A, HNMT, HOXA9, HRAS, HSF1, HSF2, HSP90AA1, HSP90AB1, HTT, ID2, ID3, IGF1R, IKBKB, IKBKE, IKBKG, IKZF1, IL10RA, IL1R1, IL4R, IL6ST, ILF3, INCENP, INSR, IRAK1, IRF3, ITCH, JAG1, JAG2, JAK1, JAK2, JAK3, JUN, JUND, KAT2B, KAT5, KDM1A, KHSRP, KIF7, KIT, KLF1, KLF4, KLF5, KMT2A, KMT2D, KRAS, LAT, LATS1, LATS2, LCK, LEF1, LRP5, LRP6, LTBR, LYN, MAF, MAFA, MAFF, MAFK, MAP2K1, MAP2K2, MAP2K3, MAP2K4, MAP2K6, MAP3K1, MAP3K10, MAP3K11, MAP3K14, MAP3K5, MAP3K7, MAPK1, MAPK10, MAPK11, MAPK12, MAPK13, MAPK14, MAPK15, MAPK3, MAPK7, MAPK8, MAPK8IP1, MAPK9, MAPKAPK2, MAX, MAZ, MDM2, MEF2A, MEF2C, MEF2D, MEIS1, MET, MITF, MRTFA, MSX1, MTOR, MXI1, MYB, MYBL2, MYC, MYCN, MYD88, MYOCD, MYOD1, MYOG, NAE1, NCK1, NCOA1, NCOA3, NCOR1, NCOR2, NEDD4L, NFATC1, NFATC2, NFE2L2, NFKB1, NFKBIA, NFYA, NFYB, NKX3-1, NLK, NOS1, NOTCH1, NOTCH2, NOTCH3, NPM1, NR1H3, NR1H4, NR2F1, NR2F2, NR2F6, NR3C1, NR4A1, NR4A2, NUAK1, NUMB, PAK1, PAK2, PARD6A, PAX3, PAX6, PAX7, PBX1, PDGFRA, PDPK1, PDX1, PHB2, PIAS1, PIK3CA, PIN1, PKN1, PLCG1, PLK1, PML, POLR2A, POU2F1, POU5F1, PPARD, PPARG, PPM1A, PPP1CA, PPP1CC, PPP1R15A, PPP2CA, PPP2CB, PPP2R5C, PPP3CA, PPP3CB, PPP3CC, PRDM1, PRKAA1, PRKAA2, PRKACA, PRKCA, PRKCB, PRKCD, PRKCE, PRKCI, PRKCQ, PRKCZ, PRKD1, PRKDC, PRKG1, PRMT5, PRRX1, PSEN1, PSENEN, PTCRA, PTEN, PTK2, PTPN1, PTPN11, PTPN2, PTPN6, PTPRC, PTPRR, RANBP3, RANBP9, RARB, RARG, RASA1, RBBP5, RBPJ, RCOR1, REL, RELA, REST, RET, RFX5, RFXANK, RFXAP, RHOA, RIPK1, RNF111, ROBO1, ROCK1, RPL10, RPS6KA2, RPS6KA3, RPS6KA4, RPS6KA5, RPS6KB1, RUNX1, RUNX2, RUNX3, RXRA, RXRB, RYK, SDC4, SET, SETDB1, SF1, SFN, SGK1, SGK2, SGK3, SH3RF1, SIK1, SIRT1, SIRT2, SKI, SKIL, SKP2, SMAD1, SMAD2, SMAD3, SMAD4, SMAD5, SMARCA4, SMARCD3, SMC3, SMO, SOX2, SOX9, SP1, SPAG9, SPEN, SRC, SREBF1, SREBF2, SRF, SRY, STAT1, STAT2, STAT3, STAT4, STAT5A, STAT5B, STAT6, STK11, STK3, STK4, SUFU, SUZ12, SYK, TAL1, TBK1, TBP, TBX3, TCF12, TCF3, TCF4, TCF7L2, TEAD1, TEAD4, TFAP2A, TFCP2, TFDP1, TFEB, TGFBR1, TGFBR2, TICAM1, TJP2, TLR4, TNFRSF13C, TNFRSF1B, TP53, TP53RK, TP63, TRAF1, TRAF2, TRAF3, TRAF6, TRIM28, TYK2, UBTF, ULK1, USF1, VAV1, VDR, WT1, WWTR1, YAP1, YWHAB, YWHAZ, YY1, ZEB1, ZFYVE9, ZNF217

Column: 13059_2020_2100_MOESM5_ESM.xlsx-Table_S3-Node
Caption: higher weight for bone marrow-derived cells comprised key regulators of cell fate, including SOX2, KLF**5**  Additional file 5: Table S3. Differential node weights comparing GEN KPNNs trained to distinguish immune cell types obtained from bone marrow vs cord blood, based on data from the Human Cell Atlas (HCA)
Genes (481): ABL1, ADAM17, AGTR1, AHR, AKT1, AKT2, AKT3, APEX1, APP, AR, ARNT, ASH2L, ATF1, ATF2, ATF4, ATM, ATR, AURKA, AURKB, AXIN1, BAD, BCAR1, BCL3, BMI1, BMPR1A, BORA, BRCA1, BTK, BTRC, CALM1, CAMK1, CAMKK1, CAMKK2, CASP3, CASP8, CASP8AP2, CBX3, CCND1, CDC25A, CDK1, CDK2, CDK3, CDK4, CDK5, CDK6, CDK7, CDKN1A, CDKN2A, CDON, CDX2, CEBPA, CEBPB, CEBPD, CHD7, CHEK1, CHEK2, CHUK, CIITA, CLOCK, CREB1, CREBBP, CRTC3, CRX, CSNK1A1, CSNK1D, CSNK1E, CSNK2A1, CSNK2B, CTNNB1, CUL1, CUL3, CUL4A, CUX1, CXCL1, CYLD, DAB1, DDB1, DDB2, DDX5, DLK1, DLL3, DLL4, DLX5, DNMT1, DUSP6, DVL2, DVL3, DYRK1B, E2F1, E4F1, EED, EGFR, EGR1, ELF1, ELF3, ELK1, EP300, ERBB2, ERBB4, ERCC6, ESR1, ESR2, ETS1, EWSR1, EZH2, FADD, FAS, FBXW7, FGFR1, FGFR4, FHL2, FLI1, FLT3, FOS, FOSL1, FOXA2, FOXM1, FOXO1, FOXO3, FOXO4, FOXP3, FRS2, FYN, GABARAP, GATA1, GATA2, GATA3, GATA6, GLI1, GLI2, GLI3, GNA13, GNAQ, GNG12, GSK3A, GSK3B, GTF2A2, GTF2I, HAND1, HDAC1, HDAC2, HDAC5, HDAC6, HES1, HIF1A, HMGA1, HMGA2, HNF1A, HNF4A, HNMT, HOXA9, HRAS, HSF1, HSF2, HSP90AA1, HSP90AB1, HTT, ID2, ID3, IGF1R, IKBKB, IKBKE, IKBKG, IKZF1, IL10RA, IL1R1, IL4R, IL6ST, ILF3, INCENP, INSR, IRAK1, IRF3, IRF7, ITCH, JAG1, JAG2, JAK1, JAK2, JAK3, JDP2, JUN, JUND, KAT2B, KAT5, KDM1A, KHSRP, KIF7, KIT, KLF1, KLF4, KLF5, KMT2A, KMT2D, KRAS, LAT, LATS1, LATS2, LCK, LEF1, LRP5, LRP6, LTBR, LYN, MAF, MAFA, MAFF, MAFG, MAFK, MAP2K1, MAP2K2, MAP2K3, MAP2K4, MAP2K6, MAP3K1, MAP3K10, MAP3K11, MAP3K14, MAP3K5, MAP3K7, MAPK1, MAPK10, MAPK11, MAPK12, MAPK13, MAPK14, MAPK15, MAPK3, MAPK7, MAPK8, MAPK8IP1, MAPK9, MAPKAPK2, MAX, MAZ, MDM2, MEF2A, MEF2C, MEF2D, MEIS1, MET, MITF, MRTFA, MSX1, MTOR, MXI1, MYB, MYBL1, MYBL2, MYC, MYCN, MYD88, MYOCD, MYOD1, MYOG, NAE1, NCK1, NCOA1, NCOA3, NCOR1, NCOR2, NEDD4L, NFATC1, NFATC2, NFE2L2, NFKB1, NFKBIA, NFYA, NFYB, NKX3-1, NLK, NOS1, NOTCH1, NOTCH2, NOTCH3, NPM1, NR1H3, NR1H4, NR2C2, NR2F1, NR2F2, NR2F6, NR3C1, NR4A1, NR4A2, NR5A1, NUAK1, NUMB, PAK1, PAK2, PARD6A, PAX3, PAX6, PAX7, PBX1, PDGFRA, PDPK1, PDX1, PGR, PHB2, PIAS1, PIK3CA, PIN1, PKN1, PLCG1, PLK1, PML, POLR2A, POU2F1, POU3F1, POU5F1, PPARA, PPARD, PPARG, PPARGC1A, PPM1A, PPP1CA, PPP1CC, PPP1R15A, PPP2CA, PPP2CB, PPP2R5C, PPP3CA, PPP3CB, PPP3CC, PRDM1, PRKAA1, PRKAA2, PRKACA, PRKCA, PRKCB, PRKCD, PRKCE, PRKCI, PRKCQ, PRKCZ, PRKD1, PRKDC, PRKG1, PRMT5, PRRX1, PSEN1, PSENEN, PTCRA, PTEN, PTK2, PTPN1, PTPN11, PTPN2, PTPN6, PTPRC, PTPRR, RANBP3, RANBP9, RARA, RARB, RARG, RASA1, RBBP5, RBPJ, RCOR1, REL, RELA, REST, RET, RFX5, RFXANK, RFXAP, RHOA, RIPK1, RNF111, ROBO1, ROCK1, RORA, RPL10, RPS6KA2, RPS6KA3, RPS6KA4, RPS6KA5, RPS6KB1, RUNX1, RUNX2, RUNX3, RXRA, RXRB, RYK, SDC4, SET, SETDB1, SF1, SFN, SGK1, SGK2, SGK3, SH3RF1, SIK1, SIRT1, SIRT2, SKI, SKIL, SKP2, SMAD1, SMAD2, SMAD3, SMAD4, SMAD5, SMARCA4, SMARCD3, SMC3, SMO, SNAI1, SOX2, SOX9, SP1, SP3, SPAG9, SPEN, SRC, SREBF1, SREBF2, SRF, SRY, STAT1, STAT2, STAT3, STAT4, STAT5A, STAT5B, STAT6, STK11, STK3, STK4, SUFU, SUZ12, SYK, TAL1, TBK1, TBP, TBX3, TCF12, TCF3, TCF4, TCF7, TCF7L2, TEAD1, TEAD4, TFAP2A, TFEB, TGFBR1, TGFBR2, THRA, THRB, TICAM1, TJP2, TLR4, TNFRSF13C, TNFRSF1B, TP53, TP53RK, TP63, TRAF1, TRAF2, TRAF3, TRAF6, TRIM28, TYK2, UBTF, ULK1, USF1, VAV1, VDR, WT1, WWTR1, YAP1, YWHAB, YWHAZ, YY1, ZBTB16, ZEB1, ZFYVE9, ZNF217
